Gene lists read by software from the paper's tables and supplementary files (Rummagene). Names were converted to human gene symbols, whatever the organism studied; row order is not kept.

Genes (5): KDR GAPDH CDK2 NOS3 PCNA
Column: fbioe-08-00704.nxml--Gene
Caption: primer sequences of the above genes and glyceraldehyde 3-phosphate dehydrogenase (GAPDH) are summarized in **Table 1**  Primer sequences used in qRT-PCReNOSKDRVE-CadherinCyclin A2P21PCNACDK2GAPDH

Paper: PMC7338373
